Paper: PMC12311936
Gene lists read by software from the paper's tables and supplementary files (Rummagene). Names were converted to human gene symbols, whatever the organism studied; row order is not kept.

Column: main.nxml-Table_2-Gene_IGR
Genes (13): MT-CYB, MT-ND5, MT-CO1, MT-ATP8, MT-ND4L, MT-ND1, MT-ND6, MT-ND2, MT-ATP6, MT-ND3, MT-CO3, MT-CO2, MT-ND4
